Paper: PMC4288064
Gene lists read by software from the paper's tables and supplementary files (Rummagene). Names were converted to human gene symbols, whatever the organism studied; row order is not kept.

Column: medinform_v2i2e21_app1.xlsx-Suppl_1-Gene
Genes (54): AR, BIK, CCHCR1, COMT, CTBP2, CYP17A1, CYP1A1, CYP3A4, DAB2IP, EEFSEC, EHBP1, ELAC2, ESR1, FGF10, FGFR4, FOXP4, HNF1B, HOXB13, ITGA6, JAZF1, KLK3, KRT8, LDAH, LMTK2, MGMT, MLPH, MSMB, MTR, NKX3-1, NUDT11, PDLIM5, PTGS2, RFX6, RNASEL, RUNX1, SHMT1, SLC22A1, SLC22A3, SOD2, SRD5A2, TCF7L2, TERT, TET2, TGFB1, TH, THADA, TIMM23B, TNRC6B, VDR, VGLL3, WBP1L, XRCC1, ZBTB38, ZNF652
